Source: Rummagene, which extracts columns of genes from supplementary tables. Genes are given as human symbols even where the study used another organism, and not in the table's order.

Genes (25): YES1, LAMB1, SMURF2, RBL1, ITGB4, LAMA5, THBS3, GP9, CTNND1, ITGA2, ITGB5, SPP1, VTN, TNC, COL6A6, RPS6KB1, ITGA1, TCF7L1, ITGB8, COL6A1, ITGA10, HSPG2, MAP3K7, ITGB6, COL6A5
Column: genes-13-01106.nxml--KEGG_Pathway
Caption: The validated protein targets are listed in **Table 1**  Identification of protein targets by mirTarBase softwareqPCRACTG1•COL4A1NODALCDKN1ASMAD4

Genes (5): CDKN1A, NODAL, SMAD4, COL4A1, ACTG1
Column: genes-13-01106.nxml--TARGET
Caption: The validated protein targets are listed in **Table 1**  Identification of protein targets by mirTarBase softwareqPCRACTG1•COL4A1NODALCDKN1ASMAD4

Paper: PMC9319258
